Source: Rummagene, which extracts columns of genes from supplementary tables. Genes are given as human symbols even where the study used another organism, and not in the table's order.

Genes (76): ARID1A ATM B2M BCL10 BCL2 BCL6 BCL7A BCR BLNK BRAF BTG1 BTG2 BTK CARD11 CCND3 CD22 CD58 CD70 CD79B CD83 CDC50A CIITA CREBBP CXCR4 DDX3X EBF1 EP300 ETV6 EZH2 FAS FAT4 FBXO11 FOXO1 GNA13 H1-2 H1-4 H3C2 ID3 IRF4 IRF8 KLHL6 KMT2D KRAS MEF2B MPEG1 MYC MYD88 NFKB1 NFKBIA NFKBIE NOTCH1 P2RY8 PDS5B PHF6 PIM1 POU2F2 PRDM1 PTPN1 RB1 RHOA S1PR2 SETD2 SGK1 SMARCA4 SOCS1 SPEN STAT3 STAT6 TBL1XR1 TCF3 TET2 TNFAIP3 TNFRSF14 TP53 XPO1 ZFP36L1
Column: BLOODA_ADV-2023-010673-mmc1.xlsx-Table_S3-Table_S3_Mutation_frequencies_for_genes_covered_in_both_DLC_and_HMDS_targeted_seqeuncing_data
Caption: Supplemental Tables

Genes (26): ARID1A B2M BCL2 BCL7A BTG1 BTG2 CARD11 CCND3 CD58 CREBBP DDX3X EBF1 GNA13 H1-2 H1-4 IRF8 KMT2D MYC PIM1 RB1 SGK1 SMARCA4 SOCS1 TET2 TNFRSF14 TP53
Column: BLOODA_ADV-2023-010673-mmc1.xlsx-Table_S6-Table_S6_Mutation_frequencies_across_GCB_and_dark_zone_classifications
Caption: Supplemental Tables

Paper: PMC10582343
